Paper: PMC8527636
Source: Rummagene, which extracts columns of genes from supplementary tables. Genes are given as human symbols even where the study used another organism, and not in the table's order.

Column: 13053_2021_202_MOESM2_ESM.xls-Table_2-gene
Caption: the available data, we wondered about subsequent effects on candidate oncogenes. Sadikovic et al. (**2**)  Additional file 2. Detailed list of potentially relevant genes affected by different CNA profile. List of potentially affected genes due to CNA and potentially affected genes due to differences to previously reported CNA. Validated (candidate) oncogenes in OS according to Rickel et al. (2017) were depicted in fat letters
Genes (238): NHERF1, CADM4, TIE1, DDIT4, ROBO1, EIF3A, FBLN2, ADAM12, RUVBL2, LRIG1, PARK7, PLCD1, TGFB1, PEA15, PIAS3, BCL2L1, CLSPN, CDC6, S100A10, GPR68, CDC25A, FOXP1, TRIO, RPA2, NME1, NMT1, SEMA3F, BBC3, STOML2, HDAC1, SOCS6, TPX2, SRSF1, TACC2, ADAMTS1, S100B, ALCAM, FBLN5, CARD8, ENO1, MUTYH, GPX1, TSPAN1, IL7R, YBX1, CKS1B, ERG, KPNB1, DOCK1, SNW1, BAP1, PRUNE1, CTDSPL, CASP9, PTPRG, MKI67, CDCP1, SERPINB5, PDZK1IP1, CCR9, SMAD4, DCC, PLXNB1, DLX4, IGF2BP1, PRDM2, UBE2C, PAF1, ITGA9, THRB, SOCS3, CIC, RHOB, RSF1, DNMT3B, SHC1, TGFBR2, AKT2, ACLY, AIFM2, TACC3, JUN, FHIT, DYRK1A, EPHA2, KLLN, CHD6, CDC20, NKX2-2, ARID1A, HELLS, GRB2, PDCD5, STAT3, NR0B1, TMPRSS3, HYAL1, SIVA1, MIF, SEL1L, CAMTA1, CSTB, PPARG, LYPD3, SULF1, PTEN, EYA2, HTRA1, STMN1, CDC42, ZMYND10, AKT1, ADAMTS12, PRDX1, PPP1R9B, BAG3, MTA1, PFKFB4, PLCG1, CXCL17, CD200, FAIM, SDC1, RAC3, SNCG, DMBT1, RELB, RAF1, HSPG2, PDCD6, CEACAM1, TIAM1, NSD2, AKT1S1, CCR2, AXIN2, TRO, MMP9, SERPINB3, FAM107A, MXI1, WNT5A, RPS27, SGO1, AURKA, ERRFI1, NRIP1, FXYD5, ATF5, MMP11, SRC, PLAUR, BRCA1, FAS, RPS6KA1, GRN, ECM1, TNS4, FXYD3, S100A1, GSK3B, ZFP36L1, COL16A1, PPP1R8, MTOR, S100A7, SLC39A1, SMAD2, SLC1A5, CASP7, MAEA, BCL2L12, MELK, AXL, MAPK4, DIO2, TIMP2, VCP, PDCD4, BAG1, MST1, RASSF1, CCR1, S100A4, PIK3CD, DDX1, SDCBP, MOAP1, S100A2, VRK1, GAB2, ID1, DAB2, NUMB, PLCB1, IGSF8, ADAMTS9, PBRM1, S100A8, AFAP1L2, PHLPP1, CYP4B1, MARK4, S100A9, PYGO2, EPHA3, CEACAM5, SSX2, PLA2G2A, TGM2, PLAGL2, PIP5K1A, PLAG1, TNC, SNAI1, RBM5, STIL, CLIC4, S100A13, TNFRSF6B, BCL2, LIMD1, FGFR2, CHD5, SMARCB1, ACTN4, BLCAP, PCNA, BAX, SEMA3B, CASZ1, RHOA, RNF11, ETV4, PRKCD, MYCN, E2F1, ETS2
